Paper: PMC2335121 (part 1 of 2)
Source: Rummagene, which extracts columns of genes from supplementary tables. Genes are given as human symbols even where the study used another organism, and not in the table's order.

Column: 1471-2164-9-173-S2.xls-Olfb-Unnamed_1
Caption: in Table 1, and a complete list of the genes is in additional file **2**  Additional file 2List of extreme genes for each of the 16 tissues studied. Notation is identical to that in additional file 1  Click here for file
Genes (29): ACOT13, ANXA2, CD44, CHCHD5, CIB1, CSNK1D, DNAAF2, EPB41, FCGRT, FYCO1, GSTO1, H2AJ, HACL2, HMG20B, MKNK2, MRPS34, MVP, NUP37, PARD3B, PLOD3, RABGAP1L, RBMS1, RBPMS, SHC1, SMAP1, SUPT3H, TEP1, TLDC2, TNFRSF1A

Column: 1471-2164-9-173-S2.xls-Olfb-Unnamed_5
Genes (173): ABCC2, ABR, ACVR2A, ADAM18, ADGRB2, AKAP11, ALX4, AP1G2, APC, ARF3, ARX, ASH1L, ATP2B2, ATRX, B3GAT2, BAIAP2, BCL11A, BMERB1, BTAF1, BTBD3, CALM2, CAMK1D, CCK, CCNH, CCNY, CDH10, CDH13, CDK17, CELF2, CELSR2, CHD3, CHODL, CHRM1, CNRIP1, CRB1, CRMP1, CTSZ, CYRIA, DCLK1, DCX, DGKB, DGKI, DIP2C, DLGAP1, DLX2, DLX5, DLX6, DMAP1, DNAH14, DSCAM, DTX4, DYNC1I1, DYNC1I2, EGR4, EPB41L3, EPHA5, ERLIN1, F13B, FABP7, FAXC, FBXL16, FBXO7, FOXG1, GAD1, GAD2, GARRE1, GAS7, GRIA2, GRIP1, GRM8, GSK3B, GULP1, HECTD2, HIVEP2, HNRNPDL, HPCAL4, HS6ST2, IFT25, IL1RAPL1, IL33, KAT6B, KCND3, KCNIP4, KHDRBS3, KIAA0408, KLF12, KLRG1, LAMP5, LGI4, MAOB, MAP2, MCF2L, MED27, MEIS2, MEX3B, MPZL1, MVP, MYCN, NAV1, NCAM1, NCAN, NCKAP1, NETO1, NETO2, NFIB, NGEF, NMB, NOL4, NPY, NR2C1, NRGN, OPCML, PALM2AKAP2, PCDH15, PCDHB15, PDE4D, PDS5B, PHACTR3, PIK3R2, PLEK2, PLEKHA1, PLXNA2, PPM1E, PRICKLE2, PRKCA, PTK2B, PTN, PTPRT, R3HDM1, RAB40B, RAPGEF2, RASA1, RASGEF1A, RASL11B, RGS6, RHOBTB2, RND3, RNF135, RNF7, RORB, RYR2, SCGN, SCRN1, SEPTIN5, SIRPA, SLC24A5, SLC2A9, SLC4A4, SLC7A11, SMAD2, SMAP1, SNAP25, SNAP91, SORCS2, SOX11, SP8, STOM, SYN2, SYNPR, TBR1, TCF20, TIAM1, TIAM2, TOMM70, TRH, TRIM9, TRIO, TSHZ1, TYRO3, UBR7, USP46, VPS13B, ZMYND11

Column: 1471-2164-9-173-S2.xls-Ping-Unnamed_1
Genes (17): AKAP13, EIF3F, EIF3G, ETS2, FZD4, LONP1, MCL1, RPL14, RPL18A, RPL27A, RPL28, RPLP0, RPS14, RPS5, RPSA, TPT1, TXNDC5

Column: 1471-2164-9-173-S2.xls-Ping-Unnamed_5
Genes (46): ACLY, ACSL6, ADM, ALMS1, ATP1B2, AXIN2, CACNA1B, CADM2, CHFR, CLIP4, CNMD, EFHC1, ELMOD2, EPCIP, ESF1, GNG3, GPR107, GTF2H3, GUCY1B1, HERC2, INHBA, IQSEC1, ITM2C, KCNMA1, LHX9, MAP7, MEGF9, MTHFD1L, NELL2, NEUROD1, POLR2H, PPFIA3, PPP4R3A, PSIP1, PTK2, RPGR, SCAPER, SLC5A7, SPOCK1, SYP, TCEAL2, TP63, TPBG, TRAPPC6B, TUBGCP5, UBA3

Column: 1471-2164-9-173-S2.xls-Hypt-Unnamed_5
Genes (100): ABAT, ACSL3, ADORA3, AQP11, ATG3, BAALC, BCAP29, BLOC1S2, CACNA2D1, CALCB, CALCR, CBLN1, CD81, CHCHD6, CHRM2, CLASP2, CLCN5, CLN8, CNTN2, CNTNAP2, COMMD9, COPS7B, CPD, CPNE2, CPNE4, DCBLD2, DKK3, DNAJB2, DYNC1LI2, ECE2, EEF1E1, ELAVL2, EPB41L2, ERMN, FAHD2A, FAM13C, FBXO2, GAP43, GET1, GJA1, GLRB, GNA12, GOLGA7, GPR37, GPR37L1, GPSM2, HDC, HERC3, IAPP, INPP5F, IRAK1, JAM3, KLHL10, LGI3, MAG, MAP2K4, MC4R, MTHFD1L, NEFH, NIPA1, NKIRAS1, NTRK1, OLIG2, OMG, OPALIN, P2RY12, PDYN, PEA15, PHLPP1, PISD, PLLP, PLP1, PMCH, PPP1R14A, RAB6A, RAD52, RAP2A, RASGRP4, RBX1, RFTN2, RNF157, RTKN, SEC61A2, SEPTIN4, SEPTIN7, SH3GL3, SHTN1, SLC26A11, SLC44A1, STAM, TARS3, TNN, TP53BP2, TTC1, VSNL1, VWA5A, WASF3, WDR7, YWHAQ, ZDHHC9

Column: 1471-2164-9-173-S2.xls-Ahyp-Unnamed_1
Genes (36): ABHD17A, ADIPOR1, AIF1, BZW1, CAMK1D, CASQ2, CCN1, CLIC4, CSF1, DUSP7, F13A1, FASTKD4, FGL2, FLI1, GRM8, INSIG1, LDLR, MKNK1, OSBPL9, PHF10, PIK3C2B, PIP4K2A, RAP2C, RSU1, SQOR, ST6GALNAC2, SYT1, TGFB1, TGFBR3, TNFRSF1B, TNIP1, TOP3A, TYROBP, UTP4, WIPF1, ZFP36L1

Column: 1471-2164-9-173-S2.xls-Ahyp-Unnamed_5
Genes (128): ALOX15, APBB2, ARF1, ARPC1A, ARPC4, ASTN1, ATP6AP1, B4GALT3, BBX, BEX3, BLCAP, C5orf15, CD36, CEP41, CGA, CHGB, CHST8, CLSTN1, CNPY2, COPA, CRELD1, CSH1, CUL4B, CUL7, DAP, DCLRE1B, DIO2, DSEL, ESR1, EXOSC1, FBN2, FBXO33, FER, FGD1, FMNL2, FSHB, GABBR2, GJB7, GNRHR, HAUS1, HEXB, HEY2, HIVEP1, HSF2, HSPA13, HTR2B, HYOU1, IFT22, IGSF1, INTS6L, IRS4, ITPR1, KGD4, LAMB3, LAMTOR3, LHB, LHX3, LRRN2, MAGED1, MESD, MORF4L2, MRAP2, MSX1, NCBP2, NDUFV1, NNAT, NUCB2, OCRL, OGDHL, OSBPL10, P2RX2, PARD3, PCDHB16, PCLO, PHOSPHO2, PITX2, PLAGL1, PLD3, PLOD3, POU1F1, PPHLN1, PPP3CB, PRL, PROP1, PUS3, RAB2A, RABAC1, RALGPS2, RCN3, RFX1, ROBO1, SCAND1, SCG3, SCG5, SEC22B, SEC24D, SERPINI1, SEZ6L2, SHANK1, SIGLEC11, SIX1, SIX6, SLC12A1, SLC33A1, SLC35A1, SLF2, SMARCA1, SPOCK3, SRP19, ST8SIA3, STK39, SUN1, SWI5, SYT4, TBC1D19, TCEAL9, TENM4, TERF2IP, TGFBR3, TMED8, TMEM14A, TRAPPC4, TSHB, UBE2E2, WAC, WDR6, ZMYM6, ZNF232

Column: 1471-2164-9-173-S2.xls-Nhyp-Unnamed_1
Genes (5): ACTN3, CCR7, CNN1, MAP2K2, SLIT3

Column: 1471-2164-9-173-S2.xls-Nhyp-Unnamed_5
Genes (80): ABCC4, ADGRL2, ADM, ATAT1, ATP7A, BANP, BCAT1, CAVIN1, CCDC171, CD109, CDH2, CDKN1B, CH25H, CLSTN2, COG2, COL4A5, COL9A1, CRYM, CTNNB1, DNMT1, DSE, DUSP6, EBF1, EGFL6, ETV5, FBXW11, FGF23, FRMD3, FZD5, FZD8, GLI3, GNA14, GRIA1, HELZ, HEY1, HS2ST1, KCNK1, KIAA1217, MAGI1, MAOA, MAP3K4, NAV2, NEO1, NSD3, OSBPL6, OSGIN2, PBXIP1, PCSK2, PDCD11, PDE1A, PEX2, PKP2, POFUT1, PTPN13, PTPRK, RCAN3, REC8, SFRP1, SHLD2, SIRAL2, SLIT2, SNCAIP, SNX10, SOSTDC1, SSBP2, ST6GALNAC3, STC1, TBC1D22A, TBX19, TGOLN2, TIPARP, TLE1, TMSB4Y, TNFSF12, TRIP6, TSC22D1, TTC8, WNK4, ZNF143, ZNF548

Column: 1471-2164-9-173-S2.xls-Diap-Unnamed_1
Genes (9): ARID3A, ARL2BP, MT2A, PPIA, RBM23, SLC31A1, SPG21, TKT, ZDHHC14

Column: 1471-2164-9-173-S2.xls-Diap-Unnamed_5
Genes (116): ACADL, ACADVL, ACAP2, ACAT1, ACO2, AFG3L2, AIFM1, AMPD3, ATP2A2, ATP5F1B, ATP5MC3, ATP5ME, ATP5MF, ATP5MK, ATP5PB, ATP5PD, B3GNT7, C10orf71, CASQ2, CFL2, CNTNAP2, COQ3, COX5A, COX7A1, COXFA4, CPT1B, CUEDC1, CYB5R1, CYC1, CYCS, DDIT4L, DDR2, DLAT, DLD, DTNA, FHL1, FKBP3, GNPAT, HADHB, HAVCR1, HCCS, HDHD5, HINT3, HK2, HOMER2, KLHDC2, LIAS, LMOD3, MAP2K6, MAP3K12, MB, MDH2, MFN2, MIMS1, MMADHC, MRPL27, MRPL32, MRPL33, MTRES1, MUC5B, MYBPC1, MYH7, MYL2, NDUFA10, NDUFA5, NDUFA7, NDUFB2, NDUFB3, NDUFB5, NDUFB6, NDUFS1, NDUFS6, NFU1, NIPSNAP2, NIPSNAP3A, NNT, NUDT13, PDCD4, PDHA1, PDHB, PDHX, PDK4, PIGF, PKIA, PLA2G7, PPP1R3B, RAD23B, RHCE, RTN4IP1, RYR3, SDHA, SDHB, SHISA4, SIRT5, SLC25A4, SMYD1, SOD2, SPAG7, TBX1, TCAP, THUMPD1, TM6SF1, TNNC1, TNNI1, TNNT1, TOMM70, TPM2, TPM3, TRIM24, UQCC1, UQCRB, UQCRFS1, UQCRH, USP25, VDAC1, VDAC3

Column: 1471-2164-9-173-S2.xls-Bife-Unnamed_1
Genes (101): ACAP2, APAF1, ARID4A, ATG4C, ATP2A2, ATP6V1A, BPTF, CAB39L, CABLES2, CAPZA1, CDC14B, CENPC, CETN3, CHKA, CLEC4M, COMMD8, COX7A2L, CREBL2, CSNK1G3, CYRIB, DDHD2, DLG2, DNM3, DPP10, ENKUR, FCHSD2, FPGT, GCC2, GGCT, GMPR2, GNAI3, GNPDA2, GRID1, GSKIP, H3-3A, HSD17B11, HSPA13, ITPRID2, KLHL10, KLHL2, KRR1, LEPROTL1, LGALS8, MAGI1, MGST1, MIS12, MOSPD2, NFIA, NKTR, NOX1, NPHS2, NSD3, NUMB, OPCML, OTOA, PACRG, PARP8, PCDH15, PDE6C, PIN4, PPT1, PTPN22, RAD21, RAP1A, RASAL2, RBM39, RGL1, RIMS2, RNF114, RNF138, ROCK1, RYBP, SAT1, SH3BGRL, SLF1, SMARCAD1, SNN, SNX14, SREK1, SRSF11, SS18, SSB, STAM2, STARD3NL, STX7, SULF2, TANK, TBC1D12, TCEA1, TENT2, TMSB4Y, TMX1, TPK1, TRDMT1, UPF3A, USP34, USP8, UST, VAMP7, XPC, YPEL5

Column: 1471-2164-9-173-S2.xls-Bife-Unnamed_5
Genes (135): ABCF1, ABCF2, ACTC1, ADA, ADGRL3, AK1, ALDOA, AMOT, AMPD1, AP2B1, ARMCX3, ASNS, ATP2A1, BCL2L13, BTBD6, BYSL, CACNA1S, CACNB1, CDC34, CDK9, CDKN1A, CERS3, CNKSR1, COG4, COL6A1, COPS3, DAG1, DAPK3, DDX4, DLG1, DYRK2, EED, EHD1, EIF2B4, EMILIN3, EPN2, ETS2, FBXO31, FBXW4, FHOD1, FNTB, FXR2, FZD7, GADD45GIP1, GANC, GAPDH, GMPR, GNB1L, GPI, GRN, GSK3B, GYS1, H2AC6, HCFC1R1, HHATL, HSPB8, IRF2BP2, IRS1, ITGA8, JPT2, KAT8, MAX, MRPL46, MTOR, MYBPH, MYH1, MYH2, MYO18A, MYOD1, NEURL1, NFIC, NR3C2, NSD1, OR13A1, PACSIN3, PCBP1, PFKM, PGAM2, PGM1, PHKA1, PHPT1, PKM, POLR2F, POPDC1, POPDC3, PPP1R1A, PPP2R1A, PREB, PREP, PRKAA2, PSMC4, PSME3, PSMG1, PTGS1, PTPRK, PYGM, RAB4A, RAF1, RAPGEF1, RGP1, RTN2, RYR1, SAP18, SART1, SCN1B, SERPINB9, SGCD, SLC16A3, SLC35H1, SLC41A3, SLC6A8, SMIM11, SRF, STAC3, STAT5B, SYT7, THAP11, THAP7, TMEM38A, TMOD4, TPI1, TUBA4A, UNC45B, UQCC2, USP2, USP9X, VCL, VLDLR, VPS4A, XIRP1, YTHDF1, ZFP64, ZNF524, ZNF593, ZNF74

Column: 1471-2164-9-173-S2.xls-Blood-Unnamed_1
Genes (884): AARS1, ABCC5, ABCD3, ABL1, ACAA2, ACADSB, ACAT1, ACBD3, ACER3, ACO1, ACO2, ACOX1, ACOX2, ACP2, ACTR10, ACVR1, ACVR1B, ADAM9, ADAMTS1, ADAMTS12, ADAMTS9, ADAMTSL3, ADGRA3, AFDN, AGPAT3, AGRN, AHCYL1, AKAP12, AKTIP, ALAS1, ALDH1A1, ALDH1L1, ALDH3A2, ALDH7A1, AMACR, AMFR, AMOT, AMOTL2, AMPH, ANTXR1, AP3S2, APBB2, APEX1, APOA1, APP, ARCN1, ARHGAP21, ARHGAP5, ARIH1, ARIH2, ARL1, ARL3, ARL8B, ARMCX2, ARMCX3, ARMCX4, ARPC1A, ASAP2, ASH1L, ATG14, ATIC, ATL2, ATP2A2, ATP5F1A, ATP5F1B, ATP5F1C, ATP5F1D, ATP5MC1, ATP5MC3, ATP5MG, ATP5PB, ATP6V1D, ATP6V1H, ATP9A, ATPAF1, ATRAID, ATXN10, ATXN7L3, AUTS2, AXL, BACE1, BAG6, BAZ2B, BBX, BCAP31, BCKDHB, BCL2L13, BCS1L, BDH2, BEX3, BLCAP, BLMH, BLOC1S1, BLVRA, BLZF1, BMPR1A, BNIP3, BOD1, BRD4, BUB3, C1QB, C1QBP, C1QC, C1R, C1S, C1orf21, C3, CALU, CASK, CAV1, CAV2, CAVIN1, CBFA2T2, CBX7, CCDC6, CCN2, CD151, CDC14A, CDC37L1, CDC42BPA, CDH11, CDH5, CDK2AP1, CELF1, CFH, CFL2, CHCHD10, CHCHD2, CHCHD7, CHPT1, CHURC1, CLASRP, CLNS1A, CLSTN1, CNN3, CNPY2, CNRIP1, COA8, COG1, COG5, COL11A1, COL12A1, COL14A1, COL17A1, COL1A1, COL1A2, COL3A1, COL4A1, COMMD3, COMT, COPB2, COPS3, COPS5, COPS6, COPS7A, COQ3, COQ4, COQ7, COX11, COX15, COX4I1, COX5A, COX5B, CRAT, CRIM1, CRYZ, CSNK2A2, CSNK2B, CST3, CTBP2, CTNNA1, CTNNA3, CTNNAL1, CTNNB1, CTSB, CTSD, CTSV, CTTN, CUL1, CUTA, CXCL12, CYC1, CYCS, CYFIP1, CYP7B1, CYTH2, CYYR1, DAB2, DAD1, DAG1, DBI, DBT, DCBLD2, DCN, DCTN2, DCTN4, DCTN6, DDRGK1, DDX1, DDX20, DELE1, DENND10, DGCR6L, DHDH, DHPS, DHRS7, DHX40, DIABLO, DLAT, DLC1, DMD, DNAJB12, DNAJB9, DNPEP, DOCK10, DOCK7, DPAGT1, DPH3, DRG1, DST, DSTN, DYNC1LI2, DYNLT1, DZIP1, EBF1, ECHDC1, ECHS1, ECI1, ECI2, ECPAS, EEA1, EFEMP1, EFNA1, EFNB2, EGFR, EGLN1, EGR1, EIF2B3, EIF4G1, ELOVL7, EMC2, EMC7, EMP2, ENOX2, ENPP2, EPAS1, EPB41L2, EPB41L3, EPHX1, EPHX2, EPRS1, EPS8, ERCC3, ERG, ERG28, ERGIC3, ERLIN1, ERO1A, ETF1, ETFA, ETFB, ETFDH, EXOSC9, EXT2, FABP5, FAF1, FAM13A, FAM171A1, FAM20B, FAM219A, FAM3A, FAM53C, FARP1, FBN1, FBXO21, FBXO22, FERMT2, FGA, FH, FIBP, FKBP2, FMNL2, FMOD, FRMD6, FRS2, FRZB, FSTL1, FSTL5, FXYD1, FZD6, FZD7, FZD8, GAB1, GABBR2, GALK2, GALM, GALNT11, GALNT2, GAMT, GARRE1, GAS1, GCSH, GDI1, GEM, GEMIN5, GET1, GFOD1, GHITM, GHR, GJA1, GLRX2, GLRX3, GNA12, GNAI1, GNG12, GNL3L, GNS, GOLGA2, GOLGA3, GON7, GORASP2, GOT2, GPAM, GPC6, GPD1L, GPHN, GPI, GPS1, GPX4, GRIN2B, GRPEL2, HADHB, HAUS2, HDHD2, HECTD1, HINT2, HM13, HOOK3, HPGD, HPS4, HS2ST1, HSD11B1, HSD17B12, HSD17B8, HSF2, HSPA14, HSPA6, HSPA9, HSPE1, HTRA1, IARS1, ID1, IDS, IFI27L2, IFT25, IFT57, IGFBP5, IGFBP7, IL11RA, IL33, IMMT, INSR, IPO5, ISCA2, ITGAV, ITM2A, IVD, JADE3, JAG1, KANK1, KEAP1, KIF17, KIF1B, KIF21A, KIFAP3, KIFBP, KIZ, KLF9, KLHL12, KNTC1, KRIT1, KRT8, KRTCAP2, LAMB1, LAMC1, LANCL2, LAPTM4B, LDB2, LEPR, LGMN, LHFPL6, LIAS, LMCD1, LNPK, LRIG1, LRP1B, LRP6, LRPAP1, LRRFIP2, LTBP3, LUM, MAGED1, MAGEH1, MAN2A2, MAOA, MAP1LC3A, MAP2K1, MAP2K4, MAP4K3, MAPKAP1, MATN2, MBTPS1, MCCC1, MCCC2, MCEE, MCF2L, MCTS1, MDH1, MDH2, MDK, MEA1, MED14, MEIS2, MESD, MFN2, MGP, MGST2, MGST3, MIMS1, MITF, MKKS, MMADHC, MORF4L1, MORF4L2, MPC1, MPDZ, MPZL1, MRAS, MRPL11, MRPL13, MRPL14, MRPL15, MRPL17, MRPL18, MRPL19, MRPL2, MRPL20, MRPL27, MRPL3, MRPL30, MRPL32, MRPL33, MRPL34, MRPL41, MRPL43, MRPL48, MRPL51, MRPL53, MRPL55, MRPL58, MRPL9, MRPS14, MRPS15, MRPS21, MRPS26, MRPS33, MRPS35, MRTFB, MT-CO1, MTA1, MTCH1, MTHFD1, MTMR2, MTRES1, MTUS1, MTX2, MYH10, MYLK, MYO10, MYO1B, MYOF, NAA35, NCKAP1, NDUFA10, NDUFA11, NDUFA2, NDUFA8, NDUFA9, NDUFAB1, NDUFB10, NDUFB11, NDUFB2, NDUFB3, NDUFB5, NDUFB9, NDUFC2, NDUFS1, NDUFS3, NDUFS4, NDUFS8, NDUFV1, NDUFV2, NEK7, NELFCD, NEO1, NFIA, NFIB, NFIC, NFRKB, NFS1, NID1, NID2, NIPBL, NIPSNAP2, NIPSNAP3A, NIT1, NIT2, NKIRAS1, NME7, NOAZFP, NPEPPS, NPHP3, NR2F1, NR2F2, NR2F6, NREP, NSFL1C, NT5E, NUCB1, NUDC, NUDT12, NUDT2, NUDT4, NUP58, NUP88, NXN, OGN, OLFML3, OSBPL1A, OSBPL6, PA2G4, PALM2AKAP2, PALMD, PAPPA, PARK7, PARL, PARVA, PBDC1, PBXIP1, PCNT, PDCD2, PDCD6IP, PDE5A, PDGFC, PDGFD, PDGFRA, PDGFRB, PDGFRL, PDHB, PDHX, PDIA6, PDK4, PDP1, PEG3, PEPD, PEX13, PEX19, PFDN1, PFN2, PGM3, PHB1, PHF10, PHLDB2, PHLPP1, PHPT1, PHYH, PIAS2, PIGP, PIGT, PJA1, PKIA, PKP4, PLA2G12A, PLAA, PLD3, PLEKHA5, PLEKHH2, PLOD1, PLOD2, PLPP1, PLPP3, PLS3, PLSCR4, PLXDC2, PM20D2, PMP22, PMPCB, PODXL, POGK, POLDIP2, POLR2C, POLR2J, POLR3K, POMP, PON2, PPARA, PPFIBP1, PPP2R2B, PPP3CB, PRDX3, PRICKLE2, PRKAB2, PRKAR2A, PRNP, PSAT1, PSMA7, PSMB1, PSMB5, PSMB6, PSMC1, PSMC2, PSMC5, PSMD1, PSMD14, PSMD2, PSMD3, PSMD5, PSMD7, PSMG1, PTCH1, PTGDS, PTGR2, PTGR3, PTK2, PTN, PTPN13, PTPN21, PTPRK, PTPRM, QDPR, RAB11B, RAB23, RAB28, RAB2A, RABAC1, RAD23B, RAD54L, RAF1, RAI14, RAMP2, RAPGEF2, RAPGEF5, RAPH1, RARRES2, RBFOX2, RCL1, RCN1, RERE, RGL1, RGS5, RGS7, RHOBTB3, RING1, RIOX2, RIPK1, RND3, RNF128, RNF157, RNF7, RNGTT, RNH1, ROCK2, RPS6KC1, RRP12, RRP36, RTF1, RTL8C, RTN4, RTN4IP1, RUNX1T1, RUVBL2, RYK, RYR2, S100A16, SAR1A, SAR1B, SASH1, SAV1, SBDS, SCAMP1, SCAMP3, SCAND1, SCARB2, SCHIP1, SDC2, SDHA, SDHC, SEC13, SEC22B, SEC24B, SEC61A2, SELENBP1, SELENON, SELENOP, SERPINB9, SERPING1, SERPINH1, SESN1, SF3B5, SFRP1, SH3YL1, SIRT5, SLC18A2, SLC25A3, SLC25A4, SLC35F5, SLC49A4, SLIT2, SMAD1, SMIM8, SMPDL3A, SNRNP200, SNRNP25, SNUPN, SNX1, SNX7, SNX9, SOAT1, SOD1, SORBS1, SORD, SOX18, SOX5, SPARC, SPARCL1, SPR, SRP68, SRRM1, SSBP1, SSPN, SSR3, STARD13, STAU1, STK25, STRAP, STUB1, STX2, STX8, SUCLG1, SUGCT, SUMO1, SUMO3, SURF1, SURF4, SYNE2, SYNJ1, SYNM, SYPL1, SYVN1, TAF11, TAF9, TAGLN2, TARS3, TAX1BP3, TBC1D7, TBCB, TBCE, TCEAL4, TCF7L2, TCIM, TCN2, TDRD3, TEAD1, TECR, TEK, TENT5A, TERF2IP, TEX11, TFB1M, TFG, TFPI2, TGFBR3, TGOLN2, TIGD2, TIMM10B, TIMM13, TIMM23, TIMM50, TIMM8A, TIMM9, TJP1, TM4SF1, TM9SF4, TMEM17, TMEM181, TMEM184C, TMEM237, TMEM242, TMEM9B, TMOD1, TNFAIP1, TNNT3, TOLLIP, TOM1L1, TOMM20, TOMM7, TP53BP2, TPP1, TRAF7, TRAP1, TRAPPC2, TRIM45, TRIO, TRIP12, TRPM7, TSC1, TSC22D1, TSFM, TSN, TSPAN3, TSPAN6, TST, TTC3, TUBGCP2, TUBGCP5, TUFM, TUT7, TXNDC15, UAP1, UBC, UBE2A, UBE2E1, UBE2E2, UBE2E3, UBE3B, UBL4A, UBXN4, UCHL3, UGP2, ULK2, UQCRB, UQCRC1, UQCRFS1, USH1C, USP9Y, UXS1, VAPA, VAPB, VCAM1, VCP, VDAC1, VDAC2, VEGFA, VEGFB, VKORC1, VKORC1L1, VLDLR, VPS29, VPS35, VPS52, VTI1B, WASF3, WASL, WBP11, WDFY4, WDR7, WNT3, WNT5A, XBP1, XPO6, YAP1, YES1, YIF1A, YTHDF1, YWHAE, ZFAND3, ZFYVE21, ZNF106, ZNF219, ZNF286A, ZNF32, ZNF436, ZNF45, ZNF613

Column: 1471-2164-9-173-S2.xls-Blood-Unnamed_5
Genes (1322): ABCA4, ABCA7, ABCB9, ABCD1, ABL2, ABLIM1, ACACA, ACAD10, ACAP3, ACE, ACOX3, ACOXL, ACRBP, ACSL3, ACSM3, ACTA2, ACTG1, ADAMTS1, ADAMTS10, ADAMTS2, ADARB1, ADCY1, ADD2, ADGRB1, ADGRB3, ADGRG5, ADGRL3, ADH1C, ADIPOR1, ADK, ADRB1, ADRB2, ADRB3, AFP, AGFG1, AGO4, AGRP, AHR, AHSP, AICDA, AIF1L, AKAP13, AKAP8, AKT3, ALAS2, ALDH1B1, ALDH3B1, ALK, ALOX5AP, AMMECR1, ANAPC5, ANGPTL2, ANGPTL3, ANKIB1, ANKRD17, AOAH, AOPEP, AP1S3, AP4E1, APLP2, AQP2, ARHGAP15, ARHGEF1, ARHGEF12, ARHGEF18, ARHGEF6, ARID3A, ARID4A, ARID5A, ARL4C, ARNT, ARRB2, ARRDC4, ARSB, ART4, ARVCF, ASAP1, ASB2, ASH1L, ASIC2, ASTL, ASTN2, ATF7, ATG12, ATG4A, ATOSB, ATOX1, ATP11B, ATP1A2, ATP5F1B, ATP5F1E, ATP5IF1, ATP5MF, ATP6V1C2, ATP7B, ATP9A, ATRN, ATRNL1, ATRX, AVPR2, B4GALNT1, B4GALT2, BAZ2A, BCAR3, BCAT1, BCL2L1, BCL2L12, BCOR, BEST1, BGLAP, BIN2, BLTP3A, BLVRB, BMP15, BMPR1B, BNC2, BNIP3L, BPIFA2, BRD8, BRF1, BRF2, BSCL2, C1orf35, C5AR1, C5orf15, CA10, CACFD1, CACNA2D3, CACUL1, CADM2, CADPS2, CALR, CAMK1, CAMK4, CAMP, CAP1, CAPN12, CARD14, CARD9, CARHSP1, CASP2, CASP7, CBL, CCDC183, CCDC7, CCNA1, CCNDBP1, CCNL1, CCNY, CCR1, CCR2, CCR3, CCR7, CCRL2, CCT4, CD1A, CD247, CD27, CD2BP2, CD3D, CD4, CD40LG, CD47, CD53, CD55, CD58, CD82, CD99L2, CDC27, CDC42, CDC42BPB, CDC50A, CDC7, CDH22, CDH23, CDH24, CDH3, CDK16, CDK6, CDKL5, CDKN2A, CELSR1, CEMIP2, CERKL, CERS4, CETN1, CFDP1, CHAF1A, CHAT, CHCHD6, CHD3, CHST5, CHTF18, CIB2, CIITA, CILP, CLDN3, CLDN6, CLK3, CLN8, CLSTN2, CLTB, CMAS, CMTM3, CNOT3, CNPPD1, CNTLN, CNTN6, CNTNAP2, COG7, COL17A1, COL19A1, COL1A1, COL21A1, COL24A1, COL26A1, COL27A1, COL4A3, COL5A1, COL5A2, COL6A1, COL6A3, COL7A1, COL8A1, COMMD3, COMP, COMT, COQ8A, COQ8B, CORO1A, CORO1C, COX8A, CPA6, CPD, CPEB1, CPEB4, CPN2, CPNE1, CREB1, CREB3L2, CRHR1, CRIPTO3, CRISP2, CRYBA1, CRYGD, CSF1, CSF2, CSF3R, CSMD3, CSN2, CSNK1A1, CSNK1E, CST11, CTBP2, CTDSP1, CTDSPL, CTNNA3, CTNND1, CTPS2, CTRB1, CTSW, CUL4A, CUX1, CYB561D1, CYP19A1, CYP27B1, CYSLTR1, CYTH1, DAAM2, DAO, DAP, DCAF12, DCDC2, DCTN2, DCTN6, DDT, DDX11, DDX17, DDX31, DDX41, DDX47, DEF6, DEFB125, DENND1A, DENND1B, DENND4B, DGAT1, DGKA, DGKG, DHX36, DHX9, DLEC1, DLG2, DLX3, DMP1, DMTN, DNAH17, DNAH3, DNAJC11, DNAJC15, DNAJC3, DNAL4, DNM3, DNMT1, DNMT3B, DNPH1, DNTTIP1, DOCK1, DOCK2, DOK2, DPF2, DPH2, DPM2, DPP10, DPP6, DPYD, DRP2, DST, DSTN, DTNA, DYRK2, EBF1, EBI3, ECHDC3, EDA, EEF1A1, EFHD1, EGF, EHD4, EIF3A, EIF3G, EIF5A2, EIF6, ELK1, ELMO1, ELOVL3, ELOVL5, ELOVL6, ELP4, ELSPBP1, EMILIN2, EML2, EMSY, EMX2, ENAH, ENOX2, ENTPD5, EPB41, EPHB1, EPHB6, EPN2, EPPIN, EPS15, ERAL1, ERBB4, ERLIN2, ERMARD, ESR2, EXOC4, EXT1, EXT2, EYS, F11R, F13A1, FADS3, FAM135A, FAM13A, FAM13B, FAM24B, FANCF, FARS2, FASLG, FATE1, FBN2, FBXL14, FBXO9, FBXW9, FCER1G, FCGR3A, FCN1, FECH, FERMT1, FGD3, FGF1, FGF12, FGF14, FGF7, FGFR1, FGFR1OP2, FGFR4, FLI1, FLNB, FLT1, FMN2, FOXJ2, FOXP2, FOXR1, FRMD4A, FSD1, FSTL1, FSTL5, FTH1, FTL, FURIN, FZD6, GAB2, GABRB1, GALNT10, GALNT17, GALNT3, GALNT7, GART, GATA1, GBX1, GCK, GCLC, GFAP, GGA3, GGT1, GGT7, GHR, GHSR, GIMAP5, GJB5, GMDS, GMEB2, GMFG, GMIP, GNA14, GNA15, GNAO1, GNG3, GOSR1, GP9, GPC3, GPHN, GPLD1, GPM6A, GPR173, GPR4, GPRASP2, GPRC5A, GPRC5C, GPX1, GPX6, GRB14, GRIN1, GRIN2B, GRK4, GRK6, GRM1, GRM5, GSC, GSDMA, GSR, GTF2F2, GTF2I, GTF2IRD1, GUCY1A2, H3-3A, HAGH, HAND1, HAS3, HBA1, HBB, HBE1, HCFC1, HCK, HCRTR1, HCRTR2, HCST, HDAC6, HDAC7, HDAC9, HDGF, HDLBP, HERC6, HFE, HHEX, HIPK1, HIRIP3, HIVEP3, HK3, HLA-B, HLA-C, HLA-DRB4, HM13, HMBS, HOMER3, HOOK3, HOXB6, HOXB8, HOXB9, HPRT1, HPSE, HR, HRH4, HSD17B1, HSD17B12, HSFY1, HSPA14, HSPA1L, HSPA4, HSPH1, HTATIP2, HTR1B, HTT, ICA1, ICA1L, ID2, IFI16, IFIT1, IFIT2, IFIT3, IFNA2, IFNA6, IFNB1, IFRD2, IGDCC3, IGF2, IGFBP7, IHH, IL10, IL12RB2, IL17B, IL17D, IL17RE, IL1A, IL1B, IL1R1, IL1RAPL1, IL1RN, IL21, IL36A, IL4, IL4R, IL6, IL7R, ILKAP, IMPA2, IMPDH2, INO80C, INPP1, INPP5A, INSR, IP6K2, IPO4, IQCC, IQSEC2, IRF5, IRF7, IRX3, ISCA1, ITGA2, ITGA2B, ITGA8, ITGB2, ITGB3, ITGB4, ITGB8, ITGBL1, ITPA, ITPR1, ITPR3, IVL, JAK3, JUNB, KALRN, KATNA1, KATNB1, KCNA2, KCNA5, KCNAB1, KCND1, KCNE4, KCNH1, KCNH7, KCNK3, KCNMA1, KCNMB1, KCNN2, KCNQ1, KCNQ5, KCTD10, KCTD16, KCTD3, KEL, KHDRBS2, KIAA1217, KIF12, KIF1B, KIF20A, KIF23, KIF25, KIFC1, KIFC2, KIFC3, KLC1, KLF1, KLF13, KLF2, KLHDC2, KLHL12, KLHL36, KLHL8, KLK1, KLRC4, KMT2E, KMT5C, KRTAP1-5, KRTAP11-1, KRTAP12-1, KRTAP3-1, KSR1, L2HGDH, LALBA, LAMA2, LAMA5, LAP3, LARGE1, LARS2, LASP1, LBR, LCP1, LCP2, LCT, LDB1, LDB2, LDLR, LDLRAD4, LENG8, LGALS8, LIG3, LIN28A, LINGO1, LMBR1, LMCD1, LMX1A, LOXL4, LPAR3, LPO, LPP, LPXN, LRBA, LRCH3, LRCH4, LRP1, LRP1B, LRRC15, LRRC28, LRRFIP1, LRRK2, LRRTM3, LRSAM1, LSM14A, LTB4R2, LTBP4, LTN1, LUC7L2, LY6E, LY6G5C, LY6G6C, LY96, LYN, LYZL6, MACF1, MAD1L1, MAFG, MAGEB3, MAGI1, MAGOH, MAL, MALSU1, MAN1A2, MAN2A2, MAP1A, MAP2K1, MAP3K1, MAP3K11, MAP3K8, MAP3K9, MAPK8, MAPKAP1, MAST2, MAX, MAZ, MBD1, MBOAT1, MBOAT7, MBP, ME1, MED1, MED22, MED27, MED8, MEIS1, MEP1B, MGMT, MIB1, MICU1, MIDN, MITF, MKRN1, MKX, MLN, MMGT1, MMP16, MMRN2, MMS19, MNAT1, MOB1B, MORC2, MORC4, MORN4, MPLKIP, MPP1, MPPED2, MPV17, MRAS, MRC2, MRPL35, MRPL37, MRPS23, MSH5, MSI2, MSN, MT3, MTA3, MTHFR, MTM1, MTMR8, MTPN, MUC5B, MX2, MXI1, MYADM, MYBPC3, MYCBP2, MYD88, MYF6, MYH10, MYO19, MYO1C, MYO1D, MYO1F, MYO5B, MYO7B, MYOCD, MYRF, NAGPA, NALCN, NAV2, NCAN, NCF1, NCOA4, NCOA6, NCOA7, NCOR1, NCOR2, NCS1, NDOR1, NDST4, NDUFS3, NEBL, NECTIN3, NEGR1, NELL1, NEO1, NEUROD1, NFAT5, NFATC2, NFATC4, NGB, NIN, NKX6-1, NLGN1, NLGN3, NLN, NME9, NMUR2, NOL4L, NOS2, NPDC1, NPEPL1, NPHS2, NPR3, NR1I2, NR2E1, NR3C1, NR6A1, NRDE2, NRP2, NSF, NSMAF, NT5C3A, NTAN1, NTRK3, NUBP2, NUCLEOLIN, NUP50, NVL, NXNL2, OAZ1, OCRL, ODF1, OLIG2, OLIG3, OPRD1, OPRK1, OPTC, OR10P1, OR7A5, OR8D2, OSBPL10, OSBPL3, OSBPL6, OVCH1, PABPC1L, PAICS, PAK4, PARD3, PARD3B, PARN, PARP10, PARP12, PARP8, PAX7, PCCA, PCDH7, PCED1A, PCSK5, PCSK6, PDCD11, PDE10A, PDE1B, PDE1C, PDE3A, PDE4A, PDE5A, PDGFD, PDLIM1, PDLIM7, PEMT, PENK, PER1, PEX12, PEX3, PF4, PGAP3, PHACTR2, PHF14, PHF20, PHKA2, PHOSPHO1, PIGF, PIGP, PIK3AP1, PIK3CG, PIKFYVE, PIP4K2A, PIP5K1A, PITPNM3, PKN3, PKNOX1, PKP2, PLA2G10, PLAAT2, PLAC1, PLAC8, PLAUR, PLCB3, PLCL2, PLCZ1, PLD1, PLEKHA5, PLEKHA7, PLEKHB1, PLEKHH2, PLK3, PLPP1, PLS1, PMAIP1, PMVK, PNOC, POLDIP3, POLE, POLG, POLM, POLQ, POLR1B, POLR2I, POU3F1, POU3F3, POU6F2, PPARD, PPBP, PPFIA2, PPFIBP1, PPFIBP2, PPHLN1, PPP1R14C, PPP1R15B, PPP1R9B, PPP2R1B, PPP2R2B, PPP2R5E, PPP3CA, PPP6R2, PPRC1, PRDM5, PRF1, PRKCE, PRKCH, PRKN, PRKRIP1, PRMT5, PRMT8, PRPSAP1, PSD2, PSMB7, PSMD14, PSMD7, PSMF1, PSORS1C2, PTDSS2, PTGFRN, PTPN1, PTPN13, PTPN21, PTPN23, PTPN4, PTPN6, PTPRC, PTPRJ, PTPRN2, PTPRT, PYROXD2, QRSL1, R3HDM4, RAB11FIP4, RAB11FIP5, RAB31, RAB36, RAB3C, RAB3D, RABGGTB, RAC2, RANGAP1, RAP1B, RAP2B, RAP2C, RAPGEF1, RAPGEF3, RARA, RARB, RARG, RASA2, RASGEF1C, RASSF2, RASSF3, RBMS1, RBX1, RCAN2, RELA, REPS2, RET, REV3L, REXO1, RFC1, RGL1, RGS11, RGS12, RGS16, RGS18, RGS19, RGS3, RHAG, RHBDF2, RHBDL1, RHD, RHOBTB2, RHOF, RIBC2, RIOK3, RIPOR2, RNASE1, RNASET2, RND3, RNF10, RNF126, RNF144B, RNF149, RNF167, RPL17, RPL23, RPL26, RPL32, RPL37, RPL41, RPL6, RPP38, RPS14, RPS15A, RPS6KA2, RPS6KB2, RPS7, RSPH14, RSPH6A, RSPH9, RSU1, RTF1, RTF2, RXRA, RYR2, S100A12, S100A2, S100A9, SAMD10, SAMD12, SAMD9L, SARS2, SATB1, SCAPER, SCD5, SCN2A, SCNN1A, SCNN1B, SCRN3, SCTR, SDC3, SDHC, SDS, SEC61G, SELL, SELP, SEMA6C, SERPINB1, SERPINE2, SFMBT1, SFTPA2, SFTPC, SFTPD, SFXN2, SGPL1, SGPP2, SH2D3C, SH3BGRL3, SH3KBP1, SH3PXD2A, SH3PXD2B, SIPA1L3, SKP1, SLA, SLC11A1, SLC12A8, SLC12A9, SLC13A4, SLC16A10, SLC16A13, SLC16A2, SLC1A1, SLC1A7, SLC22A23, SLC22A8, SLC23A1, SLC23A3, SLC25A18, SLC25A21, SLC25A51, SLC29A2, SLC2A14, SLC2A2, SLC2A3, SLC2A4, SLC31A1, SLC35F2, SLC35F3, SLC36A1, SLC37A2, SLC39A2, SLC39A6, SLC44A1, SLC4A11, SLC5A10, SLC66A3, SLC6A9, SLC7A4, SLC9A3, SLC9A5, SLIT1, SLITRK6, SLX4IP, SMARCA4, SMOX, SMPD3, SMYD3, SNAI1, SNAPC3, SNTB2, SNX17, SNX19, SNX27, SNX9, SOCS1, SOCS3, SON, SORBS1, SORL1, SOX10, SP110, SP7, SPAG11B, SPARC, SPARCL1, SPATA2, SPHK2, SPRR1A, SPRR1B, SPTBN1, SREBF1, SREBF2, SRGAP2, SRRM2, SRSF11, SSBP3, SSH2, SSTR3, SSTR5, SSX2IP, ST6GALNAC3, ST6GALNAC6, ST8SIA1, ST8SIA4, STAT4, STAT5A, STC1, STK11, STK32C, STK35, STK38, STK4, STRADB, STX3, STXBP5, SUCLG2, SUMF1, SUPT16H, SUPT5H, SUSD3, SWI5, SYN3, SYNE1, SYT4, TAB1, TACC2, TAF9, TAP1, TBC1D22A, TBL1X, TBX18, TBX2, TBX21, TBXT, TCF12, TCF7L2, TCIRG1, TEAD2, TENM1, TENT5C, TES, TESMIN, TEX11, TFAP2A, TFDP2, TFPI, TGFB1, TGFB3, TGFBR1, TGFBRAP1, TGM3, TGOLN2, THAP7, THBS1, THBS2, THOC3, THRA, TIGD6, TIMM44, TIMP3, TIMP4, TIRAP, TJP1, TJP2, TKT, TLK1, TLL1, TLR8, TMBIM6, TMEM181, TMEM40, TMSB10, TMSB4Y, TNF, TNFAIP8, TNFRSF18, TNFRSF6B, TNFSF12, TNNI1, TNPO3, TNRC6A, TNS3, TOE1, TPCN1, TPT1, TREX1, TRIM16, TRIM4, TRIP13, TRMT1, TRPC7, TRPM3, TRPS1, TSC1, TSC22D3, TSPAN5, TSPAN8, TTC7A, TTYH3, TXK, TXNDC11, TXNDC15, TXNL4B, TXNRD3, TYR, U2AF2, UBA52, UBAC2, UBE2D2, UBE2H, UBE2R2, UBE3B, UBN1, UCP2, ULBP3, UMODL1, UPF3A, UPK2, URM1, UROS, USH2A, USP14, USP16, USP32, USP36, UST, UTF1, VAMP7, VAPB, VAV1, VEGFD, VGLL1, VKORC1L1, VNN2, VPS37D, VPS52, VWF, WAS, WBP1, WDR3, WDTC1, WFDC2, WFDC3, WHR1, WNK3, WNT6, WRN, WT1, XCR1, XPO5, XPO6, XPO7, XPR1, XRCC2, XRN1, YPEL3, YWHAG, ZBTB16, ZBTB17, ZCCHC24, ZCCHC3, ZDHHC1, ZDHHC16, ZDHHC17, ZDHHC5, ZDHHC9, ZFHX3, ZFP36, ZFPL1, ZFTRAF1, ZHX3, ZMIZ1, ZMYM1, ZMYM3, ZNF100, ZNF12, ZNF300, ZNF34, ZNF383, ZNF394, ZNF395, ZNF407, ZNF430, ZNF444, ZNF564, ZNF576, ZNF638, ZP2, ZRSR2, ZSCAN2, ZSCAN22, ZSCAN26, ZYX
